Paper: PMC12563012
Gene lists read by software from the paper's tables and supplementary files (Rummagene). Names were converted to human gene symbols, whatever the organism studied; row order is not kept.

Column: ijms-26-09928.nxml-Table_3-Unnamed_0
Genes (5): NCK2 GADD45A PIK3CB DDIT4 DDR1

Column: ijms-26-09928.nxml-Table_6-Gene_Name
Genes (6): CHEK1 ATF4 ACTB EIF2A RPLP0 RAD51
